Gene lists read by software from the paper's tables and supplementary files (Rummagene). Names were converted to human gene symbols, whatever the organism studied; row order is not kept.

Genes (557): AAR2 ABCB1 ABCC4 ABCC5 ABL1 ACBD7 ACTA1 ACTB ACTC1 ACTG1 ACTR1A ADAM10 ADAMTS14 ADAMTS5 ADAMTS9 ADCY3 ADIRF ADISSP AGO2 AHDC1 AJAP1 AK2 AKAP13 AKIRIN1 AKT1 ALDOC ALYREF ANKRD13B ANKRD40 ANKRD42 ANKRD52 AP2S1 AP3M1 APEX1 APOBEC3C AREL1 ARHGAP32 ARHGDIA ARHGEF2 ARID5B ARK2C ARL10 ARL6IP1 ARL8A ARPC1A ARPP19 ARRB2 ASCL2 ASPH ATF2 ATG9A ATN1 ATP2B4 ATP5F1B ATP6V1E1 ATP7A B4GALNT4 B4GALT1 BAHD1 BAK1 BANP BARHL1 BCCIP BCL2 BCLAF1 BICDL1 BRIX1 BRSK1 C22orf39 C4orf46 C5orf24 CA1 CAB39 CABLES1 CALM3 CAPN15 CASZ1 CAV1 CBX4 CBX6 CBX8 CCDC106 CCDC141 CCND2 CCNF CCNI CD81 CDC5L CDH6 CDK15 CDKN2A CDKN2D CEACAM6 CEBPB CEMIP2 CHD8 CHSY1 CHTF8 CLCN7 CLSPN CLSTN1 CNBP COIL COL4A1 COPS7A COPS7B COPS8 COPZ1 COQ6 CPEB2 CPNE3 CREB1 CRK CRLF3 CRLS1 CRP CSDE1 CSTB CTC1 CTDNEP1 CUX2 CXCL12 DAG1 DCBLD2 DDX21 DDX24 DDX54 DENND11 DERL2 DGCR8 DGKB DGKI DIP2A DLX5 DNAJB4 DNAJC21 DRAP1 DSN1 E2F3 EEF2K EFHD2 EGFR EIF1 EIF5AL1 ELL EMB EN1 ENTREP3 EPB41 EPB41L4B EPM2AIP1 EPN1 ERH ERRFI1 ETS1 EVI5 EVI5L FAAH FAM110B FAM3A FFAR4 FGF2 FHOD1 FKBP4 FNTA FOXK1 FRZB FSIP2 FZD5 GABPB1 GALNT8 GAPDH GDE1 GDF11 GGA3 GJB1 GLUL GNG12 GPAT4 GPRIN1 GRID1 GTF2F1 GTPBP1 H1-2 H1-4 H2BC12 H2BC18 H2BC21 H6PD HDGF HELLS HES4 HEXIM1 HIPK1 HIPK2 HLA-DOA HMBOX1 HMGN1 HMGN2 HNRNPA3 HNRNPC HNRNPUL1 HOXA7 HOXD12 HS2ST1 HSP90AA1 HSPA1B HUWE1 IGDCC4 IGF1R IKBKB IL15 IL6 IL6R ILRUN ITGA1 ITPRIPL2 KCNB1 KCNJ2 KCNK3 KCTD15 KCTD2 KDM6B KIAA1549L KIF1A KIF3B KLF6 KLHL15 KLHL38 KMT2A KMT2B KMT5A KPNA2 LARP1 LASP1 LBR LDLR LIFR LIMD1 LIMS2 LMAN1 LMNB2 LRATD2 LRCH4 LYPLAL1 MAMLD1 MAP3K1 MAP3K9 MAPK1 MAPK8IP3 MATN1 MCM5 MCM7 MCRIP1 MDM4 MED28 MEX3A MFAP3 MFGE8 MICALL1 MIDN MIER2 MIF MINK1 MKNK2 MLF2 MLLT10 MLN MMP17 MMP2 MMP9 MNT MOCS2 MRPL34 MSANTD3 MT-ATP6 MT-CO1 MT-ND5 MTA1 MTCH2 MTMR3 MTMR9 MTOR MTRF1L MTSS1 MUL1 MYBL2 MYC MYEF2 MYG1 NACC1 NANOS1 NAV1 NCBP2 NCEH1 NCS1 NDE1 NDRG1 NECAP1 NECTIN1 NEDD4L NF2 NFASC NFIX NFKB2 NGDN NHERF1 NIBAN2 NID1 NKX6-2 NLGN4X NMD3 NME2 NOLC1 NOS1AP NPLOC4 NPM3 NPTXR NSD1 NUFIP2 NUTM1 OCRL OLR1 OSR1 OTUD7A OXTR PA2G4 PABPC1 PAK1 PAK3 PAPOLA PAX2 PBX2 PCBP1 PCLO PCMT1 PCNT PCP4L1 PDP2 PDPK1 PEA15 PFDN2 PFKFB3 PGAM1 PGAM4 PHACTR4 PHF13 PHLPP1 PKD1 PKM PLAGL2 PLCB1 PLXND1 PMPCA PNISR PNMA8B PNRC1 POLL POLR3H PPARGC1B PPIA PPIAL4G PPIB PPM1B PPP1R11 PRMT2IP PRNP PRPF38B PRRC2A PRRC2B PSMB8 PSMD11 PSMD6 PTMA PTTG1 PVR QSER1 RAB10 RAB14 RAB1A RAB31 RAB5A RABAC1 RAD18 RAF1 RBPJL RC3H1 RCE1 REEP3 REPS1 RGPD2 RHOB RIF1 RIN3 RNF139 RNF187 ROR2 RPL10 RPL18A RPL23A RPL7L1 RPS10 RPS15A RPS2 RPS6KA4 RPS6KL1 RPS9 RRM2 RTL8C RUNX1 S1PR3 SACK1H SALL1 SAMD8 SAR1B SBK1 SC5D SCAMP2 SDC2 SEC22C SELENOI SELENON SEPTIN8 SEPTIN9 SF1 SF3B3 SHMT1 SIX3 SKA2 SLC25A46 SLC2A5 SLC39A11 SLC48A1 SLC5A6 SLC6A6 SLC7A2 SLITRK5 SMS SNX24 SNX8 SOX12 SP1 SPATA13 SPATA2 SPEF1 SPNS1 SPRED1 SPRY4 SQSTM1 SREBF1 SRM SRP54 SRSF11 SSU72 STAT5B STIM1 STRIP2 STRN4 SYNGR1 SYNGR2 SZRD1 TAB2 TACR3 TAGLN TBC1D1 TDRKH TEX2 TFF1 TGIF1 THBS1 TIMM50 TIMP3 TLNRD1 TLR5 TMBIM6 TMED7 TMEM11 TMEM127 TMEM167A TMEM170B TMEM184B TMEM50B TMEM68 TMUB1 TNIP2 TNPO1 TNPO2 TOP2A TOR1AIP1 TP53INP1 TPGS2 TPST2 TRAF7 TRIM28 TRIM37 TRIM41 TSC1 TSLIG3A TSPYL1 TSPYL6 TTLL12 TTYH3 TUBB TUBGCP4 TWIST1 TXNIP U2AF2 UBE2D3 UBE2H UBE2L3 UBFD1 ULK1 UNK URM1 USP6 UST UTP4 VAC14 VAX1 VEGFA VGLL4 VMA21 WASF2 WASL WBP2 WDR45B WFIKKN2 WIPF2 WNK1 XRCC2 YARS1 YWHAE YWHAZ ZBTB34 ZBTB37 ZBTB46 ZBTB47 ZBTB8B ZDHHC14 ZFP36L1 ZMAT5 ZNF354C ZNF460 ZNF609 ZNF644 ZNF655 ZNF703 ZNF724 ZNF736 ZNF740 ZNF787 ZNF792 ZNF805 ZNG1A ZNG1E ZYX ZZZ3
Column: 41598_2026_50299_MOESM1_ESM.csv--target_symbol

Genes (524): AAR2 ABCB1 ABCC4 ABCC5 ABL1 ACBD7 ACTA1 ACTB ACTC1 ACTR1A ADAM10 ADAMTS14 ADAMTS5 ADAMTS9 ADCY3 ADIRF ADISSP AGO2 AHDC1 AJAP1 AK2 AKAP13 AKIRIN1 AKT1 ALDOC ALYREF ANKRD13B ANKRD40 ANKRD42 ANKRD52 AP2S1 AP3M1 APOBEC3C AREL1 ARHGAP32 ARHGDIA ARHGEF2 ARID5B ARK2C ARL10 ARL6IP1 ARL8A ARPC1A ARPP19 ARRB2 ASCL2 ASPH ATF2 ATG9A ATN1 ATP2B4 ATP5F1B ATP6V1E1 ATP7A B4GALNT4 B4GALT1 BAHD1 BAK1 BANP BARHL1 BCCIP BCL2 BCLAF1 BICDL1 BRIX1 BRSK1 C22orf39 C4orf46 C5orf24 CA1 CAB39 CABLES1 CALM3 CASZ1 CAV1 CBX4 CBX6 CBX8 CCDC106 CCDC141 CCND2 CCNF CCNI CD81 CDC5L CDH6 CDK15 CDKN2A CDKN2D CEACAM6 CEBPB CEMIP2 CHD8 CHSY1 CHTF8 CLCN7 CLSPN CLSTN1 CNBP COIL COL4A1 COPS7A COPS7B COPS8 COPZ1 COQ6 CPEB2 CPNE3 CREB1 CRK CRLF3 CRLS1 CRP CSDE1 CSTB CTC1 CTDNEP1 CUX2 CXCL12 DAG1 DCBLD2 DDX21 DDX54 DENND11 DERL2 DGCR8 DGKB DGKI DIP2A DLX5 DNAJB4 DNAJC21 DRAP1 DSN1 E2F3 EFHD2 EGFR EIF1 EIF5AL1 ELL EMB EN1 EPB41 EPB41L4B EPM2AIP1 EPN1 ERH ERRFI1 ETS1 EVI5 EVI5L FAAH FAM110B FAM3A FFAR4 FGF2 FHOD1 FKBP4 FNTA FOXK1 FRZB FSIP2 FZD5 GABPB1 GALNT8 GAPDH GDE1 GDF11 GGA3 GJB1 GLUL GNG12 GPAT4 GPRIN1 GRID1 GTF2F1 GTPBP1 H1-2 H1-4 H2BC12 H2BC18 H2BC21 H6PD HDGF HELLS HES4 HEXIM1 HIPK1 HIPK2 HMBOX1 HMGN1 HMGN2 HNRNPA3 HNRNPC HNRNPUL1 HOXA7 HOXD12 HS2ST1 HSP90AA1 HSPA1B HUWE1 IGDCC4 IGF1R IKBKB IL15 IL6 IL6R ILRUN ITGA1 ITPRIPL2 KCNB1 KCNJ2 KCNK3 KCTD15 KCTD2 KDM6B KIAA1549L KIF1A KIF3B KLF6 KLHL15 KLHL38 KMT2A KMT2B KMT5A KPNA2 LARP1 LASP1 LBR LDLR LIFR LIMD1 LIMS2 LMAN1 LMNB2 LRATD2 LRCH4 LYPLAL1 MAMLD1 MAP3K1 MAP3K9 MAPK1 MAPK8IP3 MATN1 MCM5 MCM7 MDM4 MED28 MEX3A MFAP3 MFGE8 MICALL1 MIDN MIER2 MIF MINK1 MKNK2 MLF2 MLLT10 MLN MMP17 MMP2 MMP9 MNT MOCS2 MRPL34 MSANTD3 MTA1 MTMR3 MTOR MTRF1L MTSS1 MUL1 MYBL2 MYC MYEF2 NACC1 NANOS1 NAV1 NCBP2 NCEH1 NCS1 NDRG1 NECAP1 NECTIN1 NEDD4L NF2 NFASC NFIX NFKB2 NGDN NHERF1 NIBAN2 NID1 NKX6-2 NLGN4X NMD3 NME2 NOLC1 NOS1AP NPLOC4 NPM3 NPTXR NSD1 NUFIP2 OCRL OLR1 OSR1 OTUD7A OXTR PA2G4 PABPC1 PAK1 PAK3 PAPOLA PAX2 PCBP1 PCLO PCMT1 PCNT PCP4L1 PDP2 PDPK1 PEA15 PFDN2 PFKFB3 PGAM1 PGAM4 PHACTR4 PHF13 PHLPP1 PKD1 PKM PLAGL2 PLCB1 PLXND1 PMPCA PNISR PNMA8B PNRC1 POLL POLR3H PPARGC1B PPIA PPIAL4G PPIB PPM1B PRMT2IP PRNP PRPF38B PRRC2B PSMD11 PSMD6 PTMA PTTG1 PVR QSER1 RAB10 RAB14 RAB1A RAB31 RAB5A RABAC1 RAD18 RAF1 RBPJL RC3H1 RCE1 REEP3 REPS1 RGPD2 RHOB RIF1 RIN3 ROR2 RPL10 RPL18A RPL23A RPL7L1 RPS10 RPS15A RPS6KA4 RPS6KL1 RRM2 RTL8C RUNX1 S1PR3 SACK1H SALL1 SAMD8 SAR1B SBK1 SC5D SCAMP2 SDC2 SEC22C SELENOI SELENON SEPTIN8 SF1 SF3B3 SIX3 SKA2 SLC25A46 SLC2A5 SLC48A1 SLC5A6 SLC6A6 SLC7A2 SLITRK5 SMS SNX24 SNX8 SOX12 SP1 SPATA13 SPATA2 SPEF1 SPNS1 SPRED1 SPRY4 SREBF1 SRM SRP54 SRSF11 SSU72 STAT5B STIM1 STRIP2 STRN4 SYNGR1 SYNGR2 TAB2 TACR3 TAGLN TBC1D1 TDRKH TEX2 TFF1 TGIF1 THBS1 TIMM50 TIMP3 TLNRD1 TLR5 TMBIM6 TMED7 TMEM11 TMEM127 TMEM167A TMEM170B TMEM184B TMEM50B TMEM68 TMUB1 TNIP2 TNPO1 TNPO2 TOP2A TOR1AIP1 TP53INP1 TPGS2 TPST2 TRAF7 TRIM28 TRIM37 TRIM41 TSC1 TSLIG3A TSPYL1 TSPYL6 TTLL12 TTYH3 TUBGCP4 TWIST1 TXNIP U2AF2 UBE2D3 UBE2H UBE2L3 UBFD1 ULK1 UNK URM1 USP6 UST UTP4 VAC14 VAX1 VEGFA VGLL4 VMA21 WASF2 WASL WBP2 WDR45B WFIKKN2 WIPF2 WNK1 XRCC2 YARS1 YWHAZ ZBTB34 ZBTB37 ZBTB46 ZBTB47 ZBTB8B ZDHHC14 ZFP36L1 ZMAT5 ZNF354C ZNF460 ZNF609 ZNF644 ZNF655 ZNF703 ZNF736 ZNF740 ZNF787 ZNF792 ZNF805 ZNG1A ZNG1E ZZZ3
Column: 41598_2026_50299_MOESM1_ESM.csv--target_ensembl

Paper: PMC13574780
